Paper: PMC9887767
Gene lists read by software from the paper's tables and supplementary files (Rummagene). Names were converted to human gene symbols, whatever the organism studied; row order is not kept.

Column: 12885_2023_Article_10523.nxml--Unnamed_0
Caption: To evaluate the diagnostic performance of three secreted proteins (MDK, WFDC**2**)  Sensitivity, specificity, PPV, NPV, and DOR values of 16 proteins in early-stage LUADMDKWFDC2CXCL14CXCL13CEACAM1COL1A1FAPSDC1MMP12TNCTHBS2SPP1MUC1TK1PLAUTIMP1
Genes (16): CEACAM1, WFDC2, MDK, TIMP1, THBS2, CXCL13, COL1A1, TNC, FAP, SPP1, MMP12, PLAU, CXCL14, MUC1, TK1, SDC1
